Paper: PMC5517520 (part 36 of 64)
Source: Rummagene, which extracts columns of genes from supplementary tables. Genes are given as human symbols even where the study used another organism, and not in the table's order.

Column: 41598_2017_5960_MOESM5_ESM.xlsx-Supplementary_Table_5-Unnamed_271
Caption: (PKSP) search to identify novel putative substrates of these kinases. The resulting search produced 1234**5**  Supplementary Table 5
Genes (1611): PPP1R15B, COL18A1, PSMD5, S1PR3, MFHAS1, PAX9, XIRP2, EBLN1, EVI5L, ECPAS, PLOD2, AGER, MAST3, TNRC6C, ABCC6, CEP295, INIP, TRAPPC10, MBD6, MRPL22, IL16, APBA2, TCEAL9, KIF5B, CLCNKB, FLT4, REV1, SLC2A13, ABL1, FAM156A, ZFP62, SEBOX, ABLIM1, DGKD, CCDC107, UPK2, CYTH1, TBC1D1, MSH6, ASTN2, ASPHD1, HSP90AB1, IFRD2, ABI2, BPIFB3, SDCCAG8, MARK3, C2orf78, MAGEE1, TNFSF9, LRIG1, HIVEP3, KRT84, PSME4, SMARCAD1, CCDC63, ARHGEF3, LBX1, DLC1, STK24, WIPI1, COPS6, GP5, PROM2, NDNF, MATN2, CUEDC1, SLC22A15, OVCH2, AFG2B, TROAP, FOXK1, PADI1, DCST2, FLNC, RNF182, PER1, CHN1, SNAP47, VPS13A, DDX54, NNT, GATA2, DAB2IP, EML6, SLC25A44, KLHL26, MDC1, TSHZ3, ACTL9, MAGEB18, DLG5, LEKR1, HHIPL2, DENND2A, MAP4K4, EIF2S3, WWC1, CXXC5, NUP85, PHF20, PRPH, ZMYM3, RALGAPB, MED13L, CHD5, ERVFC1, EXOC3L4, AKT2, KIF3B, PYHIN1, TACC2, SARDH, ACADVL, CCDC88C, FXYD4, SETD3, HSPA1L, LPCAT2, EPS8L2, TENM3, ACAP1, TSG101, PREX2, CCDC171, TAS1R1, ZNF853, WIPI2, SBF2, POFUT2, CASTOR2, CAMK2G, NRIP1, CHD8, TUBGCP6, DENND2B, PIK3AP1, TXNRD3, POLR1E, DDRGK1, KRT6C, B4GALT7, CLSTN3, ZNF396, APOB, ETS2, NSUN7, FOXB2, FCHSD1, NYAP1, FBXO4, ARHGEF26, VPS13B, PRSS22, DENND5A, SYTL1, BLK, DOCK3, IRAK1, BMX, NKX3-2, PCDHA8, PXDN, AKAP13, FRMD5, HAUS4, KLC1, PANK1, AAK1, SCAF11, KIF5C, GIGYF2, ALPP, CADPS, TANC1, LAYN, LUZP1, STK32B, RPS8, KRT5, CCN1, PFDN2, SRM, GFPT2, MARK2, CHPF2, RIMS2, COL17A1, TRMT10B, CCDC9B, SYTL4, MTNAP1, CDH4, CROCC, ZSCAN21, TUBE1, RELL1, SLC35A1, ANKRD31, RAPGEF3, ARMC6, ARHGEF18, CRACDL, SLC2A4, HLA-DOB, DPP10, RNPS1, NSMCE4A, NALF1, SPATA31D1, TG, WRAP53, JUNB, NCKIPSD, SELENOT, CCDC7, SACK1E, UBE2V2, RPUSD3, SYNE1, MYLK, FBLL1, AGBL5, SPACA1, BLVRA, EDA2R, GIT2, TMCC1, SFXN3, FLNA, NCOR1, ABCC3, MBD2, PURB, PPP1R9A, ZFHX4, ANKHD1, ZNF541, PRKCB, NEK10, VSTM4, PIAS3, LAMC3, JCAD, FRAT1, ANKS1B, TCTN1, TSPAN32, SMN1, RAX2, STIM1, FKTN, SAP30BP, BLM, SPOCK1, FHOD3, APBB2, AGAP1, SPAG5, ZNF689, CFAP65, ZNF140, PCDHGA12, HSPA1A, EPG5, PAPPA2, ASB1, SACK1H, ARHGEF37, PRKCD, VCP, KIF3A, SIM1, EVI5, FBL, CWF19L2, CDH24, HEG1, RSRP1, MTIF2, MAML2, CRYBG3, CCDC27, NAV3, DOCK6, PDE10A, EVX1, TRIO, NLGN2, SNTA1, CEP164, PDIK1L, BRS3, TEX2, BRD8, MCM10, ST20-MTHFS, SAFB, DIP2C, LY86, PITX2, DUS3L, PTCD2, ABCG2, TTBK2, CACNA1F, COBL, RBBP8NL, RBM15B, ASIC5, TBC1D10B, GPR179, FHIP2B, CSNK1D, ATP9B, IL5RA, C2orf68, AFF4, KRT71, CCL17, CUL4B, ACAN, ZFYVE28, MON1A, RLIM, AUH, DNAH3, RBM34, ZIC2, HSPA14, ATRX, LLGL2, ATAD2B, OPRD1, EML1, SMN2, NUP153, SGK1, PLXNB1, AHNAK, DMKN, CDK5RAP2, HAGH, TAP2, CTH, ALKBH7, ENTPD2, TJP1, DHRS12, INHBE, GDF2, ZNF770, TLCD2, MYG1, MRS2, LRRC8C, CCDC191, JPH2, AKAP12, SLC9A5, BTBD18, WASHC2A, MUC16, KRT20, BAHCC1, NOP16, WDFY4, GGNBP2, CSPP1, TIAM2, CFB, GRIA4, NCBP3, TFF3, SMG1, ATP1A3, SLC9C2, INPP5J, NCAPD3, ANKRD13A, CSTF3, BCAP31, CACNA1I, KIF14, DUSP8, MUC19, TIPARP, PHTF1, PTCHD1, TKFC, SNX7, DNAH10, H6PD, ZC3H13, ABCB9, OR4A15, SAE1, STK32C, RBM41, KIF1B, XCL2, SKIC3, IL17RE, HPS5, AK3, TMEM212, ARRDC3, CACNA2D4, TPD52L3, DIDO1, UBE2J1, COMT, SEC16A, SLC4A4, TBXA2R, GAS2L1, VCL, LRRC28, PRMT6, TSNARE1, UTP20, FICD, AFF3, MAST4, PANK3, SLC39A10, FAM184A, SAMD11, PHF2, DRC7, NDUFAF6, GRIP1, HSF2, MYO18A, ADCY8, AUTS2, ABCB8, ARID3A, ZNF165, FREM2, NTHL1, TJAP1, NEIL2, OR7D2, DNAAF8, DPYSL2, TCAP, GATAD2A, RALGPS2, SCLT1, ADCY3, NOP9, SHOC2, ZMYM4, UBQLN4, PRR35, PNN, LAMA3, EOMES, ATG4B, DIAPH3, OTOF, ABHD10, TMEM207, MYO9A, SLFN13, SMAD9, SUPT3H, PDE1C, SAMD14, MINAR1, PSKH1, IL31, ZNF799, TBL3, RIOK2, NBEAL1, TAF15, CDK17, ITGA6, DDX60L, THBS2, PLAG1, GUCY2D, UCN, NCK1, EIF2S3B, XAF1, SPSB4, MAGEB3, PREB, TRIM32, SUSD4, KRT2, TM4SF1, PRF1, RIC3, CECR2, HDAC11, DNAH1, EEIG1, DDX11, PRKCQ, TBX21, FGF20, ABCA1, GLYR1, UNC13B, PPP4R3B, SLC3A1, BRINP3, HIPK4, VASN, PLCL2, KRT78, OGFRL1, RAD51AP2, STYXL1, NOS1, SNX21, EIF2D, CHIA, GMPS, NUP133, HRNR, SWT1, KCNH7, CYP7A1, ANKRD42, DCAF12L1, VPS9D1, VCPIP1, SPHKAP, ERAP2, FAM217B, CSMD2, VN1R2, COQ8A, PRICKLE2, PLEKHA4, PODXL, KIF17, ATXN7L1, ZC2HC1A, IRF2BP1, MYCBPAP, GIPC2, XYLT1, GPC1, NLRC4, SLC25A11, ANKS3, PRUNE2, LTBR, HMGCLL1, DCAF12L2, MAGI1, SUZ12, EYA1, ENTPD6, OXCT1, USPL1, CCDC38, FGFR4, GZMM, PKD1L3, LOC102724200, JUN, MRGPRD, CALML4, FANCG, EAPP, PCDH20, AIFM2, SUGP2, KRT24, TLN2, SLC25A53, CFAP74, SCN9A, GRIK5, WDR87, CEP131, F12, ALDH9A1, RHOC, PTPRF, ZMYND10, CLEC4F, SYDE1, PRKCE, PI4KA, TMC2, IGSF10, ATF3, LARP6, PTPRT, CEP72, SAMD4B, FUBP3, ICE1, CCDC116, MYO1D, TMCC2, KIRREL2, PRKCH, PRR11, PSD, BLTP2, ABCC4, RYR1, HNRNPF, DMWD, OR5M10, PRRC2A, C10orf88, FCGBP, DONSON, SPAG1, ZNF423, JPH4, FRMD7, WDR73, PCDHA6, PLEC, TMEM254, CEP120, SLC9B1, HOOK1, KRT222, GADL1, SYT9, CDH2, SPEG, KISS1, ESPNL, RXFP1, MBD4, LRRIQ4, NARS1, TCP11L1, PRAMEF8, CCT6A, PLIN3, ABRAXAS1, GANAB, FGF9, WDHD1, EDC4, KRT1, ELL2, CDH15, BEST1, TMEM232, ZGRF1, ZSWIM4, SORBS1, NKX2-8, LRP12, ZBTB47, NCKAP5, DHX34, MAGI2, MDN1, TMEM132B, BCAT2, NCR2, MAGEB1, PRAMEF7, SLC2A11, GJD3, ANGPTL3, OR2M4, RABGGTB, SH3TC2, SCN7A, CKAP5, OR4K3, CNDP2, MTA1, CNTNAP5, FAM86B2, PPP1R12B, NDUFA5, GRAMD2B, KANK1, SLC4A7, PLEKHN1, ATMIN, ZNF281, ISLR2, PLA2G6, SPOCD1, FGFR3, NFATC4, PKD1, IRS2, SH3RF2, ROBO1, TNFRSF8, LEFTY1, PDPR, RERGL, MED26, ALKBH5, FOXM1, STC2, NRDC, ZBTB25, DNAJC17, RNF19A, USP4, MST1R, KIR2DL2, INVS, CHPF, ATXN7, TMPO, SGK3, CLCNKA, AP4E1, RFC5, CLCN4, SSH1, STARD9, SOX3, PLIN1, RFXAP, RAD18, SETD7, LYPLA2, CDC42BPA, DACT1, AK6, DOCK2, ARID4B, STAG3, DPF3, GPR157, OR8I2, ANGEL2, KMT2C, MORC1, SERPINA9, NPAS2, ALMS1, NUP62, HMCN2, DDI1, SPPL3, SLC39A9, SLC22A5, PHLPP1, FANCA, SNX19, CKM, GRSF1, GOLT1A, KMT2A, FURIN, OAZ1, GPR156, MACF1, STK10, PRPF31, PIGO, MAST2, DYRK1B, ZNF181, NRP1, MROH8, GPBAR1, NYX, NR1H3, EIF3A, TRPM1, NCEH1, UBN1, ZNF699, AMMECR1, CEP250, FHAD1, TEX44, PBRM1, RAPGEF2, PCCB, GGA3, PRKAR1B, TECPR2, SCYL3, LRRC41, NGDN, CDK15, GALK2, CHPT1, KIR3DL3, TMEM44, ALDH7A1, FRMPD3, PRMT3, ACER2, CPOX, NEDD9, KCNK5, PADI2, BCORL1, TRIM29, WDR35, GUCY1B1, CAD, RALGAPA1, CFAP119, GRK1, POLQ, CD8B, USP40, SMARCA2, LIMK2, CEP350, RHBDF2, MARK1, GSE1, FILIP1, NPY4R, HMGXB4, SBNO1, SMPD1, PTGIS, AP2A2, PATL1, SKOR1, RAB11FIP5, KIF16B, LRRTM2, VPS13D, APBB1IP, SCIMP, LRRC32, MED13, CMYA5, ZNF655, ZNF292, KLHDC1, ABCC10, PLEK2, ABCG8, FLG2, BTD, ZSWIM6, NPR3, TMEM184B, ANKRD34C, GPR22, PRELID2, ATAD3B, SWSAP1, PCDH12, CRTAC1, ALS2, MGME1, OXR1, C22orf15, FAM180A, CACNA1G, TUT1, LMNA, UQCC1, CSMD3, UNC80, C16orf78, RTBDN, MCTP2, PAQR6, ADGRG2, KIFC1, SNAPC4, ARMC8, SLC71A1, DNAJC1, TNS1, CLIP2, ASPH, RNF180, CGRRF1, CCDC61, NAGPA, ORAI3, ITM2C, RGS7BP, MACROD1, PKD2, PDE3B, STX5, AGRN, NOP56, ARHGAP22, BUB1B, KIR2DL3, CELSR1, ASXL2, ZC3H12C, EMC7, PHLDB1, LRRTM1, IL4I1, PPP1R26, CADM1, PIGG, ATP8B2, POLR2A, ROBO3, FAM90A22, PRRC2B, SAMD4A, GAB4, ALPG, KIF13A, SULT1C2, CEP85, COQ8B, CBL, USP26, CRYBG2, RNF20, KIAA1217, MMP25, PUM1, CPSF2, SPAG17, NCLN, CACNA1H, CABP1, SRF, RUBCN, SP8, LEFTY2, LENG8, PLCE1, KIN, OR5H2, RASSF10, KCNQ4, DYNC2H1, CDSN, CPLANE1, DOP1B, MYO1F, MYO10, SACK1D, RPS6KA1, PCBP4, TBC1D2B, SLC30A1, PSG11, SH2B1, UBR5, TSC1, WHRN, SYTL5, PHF21A, TP53BP1, MT-ND2, C2CD4A, BRWD3, TRNP1, WDR24, ADAMTSL3, C2, DRC1, CSDE1, BTN1A1, POU2F1, PDZD2, MYOC, PLCH1, FOXD3, DOCK7, POMT2, HYAL2, SURF6, GRIN3B, CACNA1E, CXorf66, CCDC178, TJP3, MLXIPL, UPF1, ECT2, ANXA2, SPATA31G1, FAM133B, OR6B3, NRBP1, PTPN5, TTN, ADD1, NKAP, AKT3, GSR, NUP210, GAS6, CEND1, STON1, TNRC18, KRTCAP3, UBQLN3, SENP7, PHGDH, SLC12A8, RGL1, CFAP95, WWP1, NPC2, RPH3A, TTC6, LSM14A, INTS2, HERC1, ELOF1, CNGB1, PABIR1, BET1L, RALGPS1, NCOA7, PURG, SLC35A2, TMPRSS13, ANK3, OAS1, TXNRD2, TSPAN4, ZBTB40, ELF4, SEMA4D, KRT10, MAML3, DOT1L, CDK4, MAP10, PRRC2C, RAB44, MPRIP, TMC7, ISM2, TRIM46, TAFA5, RGSL1, MAP3K15, ZFYVE26, SYT14, SPTBN2, SPEN, ORAI2, GPRIN1, COPS7B, PCDH19, DVL3, DMAP1, ONECUT2, CABLES2, GPR52, CDHR4, LOXL2, HEMK1, AGMAT, MTMR1, FOXA3, NUP58, ARFGEF3, BIN2, CERT1, HSPA6, PRKAR1A, SLX4IP, SETD2, HSD17B11, NOL8, XCL1, ZKSCAN4, MEPE, SZT2, FAM228B, NDRG4, DUSP4, MGA, ZNF556, HOXD9, PITPNM2, CAND2, MAP3K12, PAM, EPHA8, NXN, ANK2, RFC1, TMEM63B, RGL4, CAMTA2, KIR2DL1, MAP3K13, LRRC2, COX15, VWA1, MYCBP2, EFCAB8, BLNK, DCLK2, CNDP1, HSP90AA1, HEATR3, DDX28, SLC71A2, LRRC57, CEPT1, CDX4, ATAD3A, GRHL2, LCORL, FRMPD4, FGF3, NIBAN1, FIRRM, SCYL2, STK32A, SPG7, EML2, NME4, SLC52A2, ARHGEF17, EXPH5, SYNGAP1, TMCO1, DCAF11, ANHX, HSPA1B, LACRT, RSF1, GARRE1, TXNDC11, LRRIQ1, KRT36, GIGYF1, DHX40, MLLT3, SYDE2, HECTD1, DLGAP5, SHANK1, MAP7, VIRMA, VAX2, GRM5, EVX2, MTHFSD, ERC2, LIN54, LYPLA1, PNISR, RTN4, LCOR, CDCA5, ZC3H18, NRAP, MGST2, MRE11, FNDC3B, ROS1, NLRC5, AFAP1, CDK13, SLC25A21, SCFD2, RMDN2, CTTNBP2NL, TRIP11, EVL, DACT3, NAV1, ELFN2, NPBWR1, USH1G, THRAP3, TMT1A, TNR, GIPC3, ECH1, BACH2, CNKSR1, GZMK, ARID1B, ARRB2, GRAMD2A, PRR12, CCDC87, ROBO2, PRKCG, ADARB2, DKC1, NBEA, LRTM3, CCDC93, VAV3, OPTN, RPS6KA3, ADGRD1, INF2, CD8B2, SHKBP1, KIAA1671, TBPL2, CENPO, HIRIP3, UTRN, DNTTIP2, SLC22A23, EIF3H, ZNF718, IL17C, SORBS2, PRICKLE1, ZNF609, CLASP1, FAT1, ZNF469, ZFYVE9, ZSWIM5, DNAJC8, ID1, KIR2DS5, DYM, VGLL1, FAM86B1, HECA, CLCN5, ATP13A5, TMEM11, COL4A3, SUCO, ULK2, SLFN11, TXNRD1, USP43, ORAI1, KLK7, NUFIP2, TEF, XK, BDP1, ANGPTL6, TCF3, CFDP1, FGFR1, KRT6A, PRKG2, GPR61, RHOH, XXYLT1, CHRM1, AKAP17A, MAGED2, GATA1, MAGEB6, PRKAG2, FBF1, WDR18, PHIP, STK25, SDR16C5, ZNRF3, COMMD5, SETBP1, SPEF2, HINT1, GCN1, LZTS3, PKD1L1, RTKN, CLSTN1, KIR2DS3, PLBD2, CIMAP2, CCDC158, TASP1, CLASP2, PXDNL, PCLO, BARD1, CFAP52, RAP1GAP2, KSR1, SOCS6, BAZ1A, BAIAP2L1, NBEAL2, PLEKHH1, FOXD2, TMEM176B, LRRTM3, TMEM230, HSF1, EDRF1, DYNC1H1, ZNF302, CCDC85A, PER2, ADCY4, KIAA0825, ROM1, TASL, ZNHIT3, RAVER1, CAND1, AGAP3, GLYCTK, NF1, NSD1, PTPRA, HELZ, H2AZ1, FFAR4, DISC1, FEZF1, ALAS2, TST, DTNBP1, PCNX2, PPP4R3A, FCHO2, MKI67, ADAM28, PGRMC2, ESRP2, ZNF839, CEP68, FAAP100, ZNF99, KCNH1, LAMA5, PRCP, CDKL5, WIPF3, SLC12A5, MICAL3, PATJ, GON4L, CLOCK, HNRNPUL1, ANGEL1, USP7, TRO, MVP, FAABTP, SEPHS1, TMEM121B, LIFR, TMEM134, AKNA, PTK7, NKAPL, CPT1C, PLOD1, SEC16B, SLC5A2, GALK1, FOSL2, KIR2DS2, CAPRIN2, MAP3K21, SIGLEC11, PTGR3, EVPL, ANKS6, STRC, PPIG, REM1, MYPN, MBD5, NAV2, TIMM23B, C17orf75, COPS2, UHMK1, KDM4A, LEO1, TBCB, AKT1, CDK18, DHX30, LCMT1, INSRR, ZNF583, MAPK8IP3, RIPK4, RETSAT, IGLON5, GPRASP3, KCNIP4, DCUN1D2, GTSE1, WDR27, MPZL1, ZNF404, LOC102724971, ADAMTS13, C1orf35, ZFC3H1, RBBP6, AHNAK2, SYN3, DNAJC21, ACACA, SYTL2, QTRT1, PHACTR2, DSC1, ENPP6, SETD1B, NYNRIN, DEPDC5, LRRC1, ARMCX4, IGSF9B, EPN1, EPHA1, BCR, EPHA5, CEP192, KIFC2, ZNF701, SCAF1, ATL2, NOB1, TMEM25, FANCC, SREK1, MUC6, FCRL1, PAPOLA, PLA2G4C, VPS13C, INSYN2B, OLIG2, SLC2A10, ADAMTS20, PTPRE, MYO5C, CNTRL, DMRT1, TRAF3, SAMD12, CHN2, SERTM1, GFM1, APC, SGPP1, CARMIL1, RNF19B, SUN2, NCAPG, WWC3, UBE4B, OGFOD3, CTTNBP2, BRD2, ADORA2A, ZNF850, SLC25A41, HECW2, FBXO3, MED1, SART1, OBSCN, DAB2, DIP2B, PTBP2, LRRTM4, CAMTA1, ABCC1, RIPOR2, PTPN14, KIF1C, LOC400499, GCC1, TIGD3, A1BG, PIGR, BIRC6, RIMS1, TFAP2B, INTS1, MAST1, CADPS2, DNMT1, CIC, MEGF8, PALM3, CTDP1, HOXD1, CFAP54, RTN2, OLFM4, NACA, ITPKB, SEC14L1, PCM1, ZNF729, OAS3, GRIN1, CES4A, BHLHE41, DOCK5, MAP3K14, NOD2, KIAA1549L, CPXM1, CRACR2B, TMUB1, DUSP9, NLRP6, BRWD1, CCDC97, VWF, SNPH, SLC38A4, ATP6AP1, FCHO1, ACOT13, FBXW7, PCDHA5, C10orf105, XPC, KCNH5, DSC3, PLEKHH2, CASZ1, KIF13B, PDZD7, GPR158, ARB2A, PHRF1, LRRK1, USP31, MYH2, GPD2, GTF3C1, SIGLEC10, CFAP46, PDE7B, CDK7, UBASH3A, ARHGEF2, NRM, ADAM12, TYK2, PLXNB2, ANKRD17, CDKN2AIP, RIMS3, SLMAP, ARRB1, SLC6A20, VPS33A, KRT14, ZNF548, DAPK2, CLDN15, SQLE, KRT3, PRKCA, CSF1R, STK26, STON1-GTF2A1L, DLST, DHRS4, CDYL2, RACGAP1, NOSTRIN, TOPAZ1, CAMK4, DBF4B, SLC35F1, KRT16, PLEKHJ1, SRSF1, KHSRP, RMDN3, AJUBA, ATP8B3, SPATC1, KIF1A, SBF1, DDB1, DGCR8, RPAP1, ADAMTSL1, C2CD4B, LASP1, FSIP2, EML3, NME9, WEE2, CDON, KRT6B, PACS1, MAP1S, RFX8, CEP170B, PKHD1, CCPG1, WASHC2C, IQGAP3

Column: 41598_2017_5960_MOESM5_ESM.xlsx-Supplementary_Table_5-Unnamed_272
Caption: (PKSP) search to identify novel putative substrates of these kinases. The resulting search produced 1234**5**  Supplementary Table 5
Genes (9): SPN, CD276, KIFC3, BUB3, AKT1S1, MUC16, SOCS7, STAT3, FAM149A

Column: 41598_2017_5960_MOESM5_ESM.xlsx-Supplementary_Table_5-Unnamed_273
Caption: (PKSP) search to identify novel putative substrates of these kinases. The resulting search produced 1234**5**  Supplementary Table 5
Genes (1325): RAD51D, ABCC10, TMEM245, TSC2, SLC46A2, MAP4K3, HAND2, PPP1R14A, YJU2, PUS3, LEMD3, IRS4, GRHL1, KIF26B, THPO, CELF1, MYO18A, OXGR1, PTCH2, GRIN2A, RHBG, MROH7, TRAPPC14, KNDC1, DIAPH1, TOX, SPACA7, PNMA5, RHBDL3, TDRD15, ADGRA2, DNASE1L3, HTR1D, KIF1B, OR5AC2, TOP2A, CACNG7, NTPCR, NREP, PCDH15, MROH1, GRN, TIMM29, FAM76B, PKP3, SIK1, CIB2, SPOCK1, STIM2, TRIML1, FDXACB1, BIRC6, CSHL1, SLCO4A1, PPAN, WNK2, ABR, ACD, ASTN1, SMYD2, RIMBP2, FAM135B, ATP5PO, SCUBE3, MDFI, JADE1, IMP3, PAK1, IFNAR2, KDM6A, HSPA13, DEPDC5, MCM4, MAGEA10, OTUD7A, TTC32, FLNC, RIPOR2, NLRP6, CDKN2AIP, DNMT3L, DRICH1, LENG8, MUC19, KRT18, ZHX3, DENND3, RBBP8, CIC, BCL2, CASP8AP2, NLRC4, TTLL5, SKIC2, SON, RABGEF1, APOOL, EPHA7, ARFGEF2, CENPC, MST1R, SLC8A2, UBL7, IDO1, ADGRG3, MYL12B, ERBB2, BMPR2, DOCK3, HMGXB4, CCM2L, TACR3, ESPL1, CNPPD1, FOXR1, SGK3, CIAO3, CKAP4, NCOA2, LSM11, CCDC182, CACNA1B, SCARF2, SETD2, CCDC27, FAT2, LGALS3BP, CCDC68, DHX38, RTL1, ATRX, MAML1, CCNT2, IGSF9B, ALX3, DNAJC7, AKAP6, TMEM143, ZNF85, IBTK, HSD17B12, ZNF646, CCDC138, FEM1B, C2CD2L, NHSL2, CASP7, PLEKHG1, PPAN-P2RY11, SLC24A1, ISL2, PCF11, CHD2, SH2D3C, PTK2, SRCAP, ZDHHC5, GARIN4, THRAP3, PGM2, NUP133, FAM193B, CEP295, RAD51AP1, CHMP7, PIK3C2G, C10orf71, REEP2, KCNU1, WDPCP, MAP3K3, CDH2, RAD17, ACSL1, ADGRA3, TBC1D1, LIMS2, SGMS2, NAGPA, SPATA2, NF2, SLC25A24, LRTM2, LAMA4, SPATA31A7, NUP62, EFCAB6, EIF2S2, INPP5E, FAM86B2, PEX14, TCAF1, CHRNA10, BANP, FSBP, PEAK1, TOX2, SCAPER, TUBGCP6, ZNF667, VTI1B, CLEC20A, IL17RC, POMZP3, PRR12, ARMC8, TXNRD1, CYFIP2, RELN, SOWAHB, ARHGAP21, ARHGAP31, MLXIPL, WDFY1, PLK1, SPPL2C, MARF1, EPHA4, PRRT3, MAST3, PSMD3, SACK1C, PLPPR2, MAPK10, MAN1A2, OR5M10, RTN3, CENPS-CORT, F8, BPTF, CAD, DNAAF9, ZC3H11A, TRAK1, OR51V1, DIAPH3, NPAS2, DMD, TNRC6B, SLC22A31, NOM1, SHCBP1L, PKN3, ZC3H13, GRIN3A, FGD5, NAB2, NSL1, SPRYD3, AKAP10, INVS, CCNB3, MTOR, ARR3, NEUROD6, BTBD2, PLCH2, TASOR, OTX1, OR51F1, TOPORS, OGDHL, SLC15A5, OR51F2, SPATC1L, OTUB1, BNIP5, KANSL1, KRT2, MAGEC1, DYM, LMTK3, PRDM4, SERPINA10, NLRP12, PHKA2, CYP2S1, POLG, AP1B1, RFT1, ANO6, DPAGT1, APC, U2SURP, MGA, LAMA1, PRKCZ, UTY, DMAP1, LCORL, HIRA, C8orf48, HDAC4, GTF2F2, KLF2, ZBED4, MED12L, CTNND2, RPH3A, LLGL2, ARAP3, HMGA2, SUMF2, KIDINS220, AMER1, SPATA31F1, CNGA4, RIPK4, COMMD3, SRCIN1, FCER2, GPR18, TYK2, RAP1GAP2, NRIP3, TMUB1, OTUD4, PRR36, CSPP1, RBM39, PELI3, ADCY1, SNX13, KIF1A, UBQLN2, PKD1L1, SRSF2, CAMSAP2, ZNF48, SLC13A5, RIMS1, CCDC144A, EDC3, SLC27A6, CARD6, TOR3A, CCDC93, APOA1, KCNE4, SIPA1L2, PHF8, HTATSF1, RNF157, MAX, PRKCB, PARP10, TET3, LRBA, YIPF4, SUPT20HL2, IGSF10, DGKZ, COL20A1, CEP128, DNAH9, ATF7IP, PALS1, SLC35A2, ARHGAP24, KREMEN2, MAP4K4, SYT11, NEBL, FAAP100, SEPTIN4, RICTOR, PPDPFL, TSPYL1, MUTYH, ZC3H11B, CALCR, C4BPA, R3HDM1, LEPROTL1, CFAP418, EIF4G2, USP21, SPATA31A3, ZNF185, DIDO1, MARCKS, AP3B2, KNOP1, FHAD1, SRSF7, AHCTF1, KCNH7, SELE, MED1, PPP1R3F, SH3KBP1, ABCB10, KIF21A, NOLC1, NBAS, GLI1, DNAH12, PEX16, OSBPL8, TXNL1, TLR8, ZFP36L2, HASPIN, LILRA4, CLN3, HUWE1, SLC17A6, NLRP1, ELK3, PGAM5, TANC1, ZNF286A, CLIP4, CAMK2B, COP1, TAF4, CDH11, NMNAT2, AHCYL2, RPRD1A, MROH6, SNRNP27, CCL21, EVX2, IRX4, FAM131A, PSME4, SENP7, RELA, C9orf43, ANKRD17, FCHO1, SETDB2, FAM86B1, MYO6, TRIOBP, HTR5A, MACF1, PKP4, ZC3H3, DCLRE1C, C1orf185, BOD1L1, SLC1A4, BNIPL, LRRK1, CDON, MAGEE1, INPP4B, NAV2, NR2C1, ZNF75D, PCSK1, DOT1L, NPAS3, CEP63, EIF4G1, VWA5A, EEPD1, DOP1A, PIWIL2, SLC4A11, ADAM12, MAP4, NRDE2, H1-5, PCDH9, OR11A1, RYR1, ASH1L, UBQLN4, NDUFA10, TRIM37, RIF1, ARX, BCAN, DNAH6, LTB4R, RALGAPA1, UNC13B, GHDC, ADAMTS2, CPAP, MCM3AP, POU2F1, CLASRP, PIGG, ST3GAL3, RHBDL1, GMPS, KIFC1, ZC3H7B, ECT2, HAND1, SHROOM2, OGDH, MRPL1, SNCAIP, IL1A, FLNB, IL40, ZNF106, CRACDL, ADAMTSL4, SLC23A1, LRRN4, REXO1, STXBP5L, ZSWIM2, BSN, SNED1, CUX1, DBF4B, PRDM2, DDIT4, COX15, SPIDR, CYFIP1, RAPGEF6, GALNT16, SCYL3, SNX32, CATSPER1, GARNL3, PI4KB, DNAH3, KMT2B, FADD, CYLD, CEP131, ADNP, TTF1, PER2, TTK, C11orf96, TP53TG5, SACK1D, CCDC152, CSK, MCTP1, CDYL, IL12RB1, SEC31B, SATB2, RNF31, KMT2A, PLEKHA4, TBC1D8B, FNDC7, SRBD1, COL18A1, CARD14, SMARCAL1, GNB3, FOXD3, VPS13A, SBNO1, CUZD1, EGF, ZSWIM8, S1PR4, LBR, ANGPTL5, MANBA, SLC9D1, MAGEF1, ATXN2, IQCN, ATG9A, STIMATE, GLIS3, BIN2, ZNF521, RPRD1B, MLLT6, TMEM151B, CAND2, CDK5RAP2, MTRES1, SETMAR, BTBD18, SPATA31A5, CEP126, PLPP2, SEC31A, ERO1B, ZNF839, SLC19A2, SAMTOR, GALNT14, NUMB, ANKRD30A, NSD3, E2F8, HS3ST5, ZNF425, STAU2, CLUH, MYL9, TEDC2, ESS2, MYO9B, GOLPH3L, SCN4B, CTSD, PDE4DIP, AGRN, MRPL55, SLIT1, PDPN, CYP4B1, PDCD10, PLPP3, STON1-GTF2A1L, TNXB, ECSIT, KLHL7, IPO11, HHIPL2, QSER1, TRA2A, CCDC170, MGAT4B, SRRM3, GLCCI1, STT3A, PARG, SDK1, DNAH10, DDX60L, CNTLN, LCMT2, PLEKHM3, PER3, SYTL5, AKNAD1, ABCC12, RAB6C, MEIOSIN, TULP4, PPP1R26, MAP3K19, ABCC11, ISM2, ZFP37, INTS12, ACADSB, TLE3, ATF6, SH3BGRL2, SPAG5, MTAP, CD1A, SPAG1, ZRANB2, MAP3K5, DNHD1, CHD9, ZNF750, CNTNAP1, PKHD1, TMEM168, OR7A5, ARHGEF10L, WAPL, MAP7D1, PRKCD, MUC4, PKN2, HPS3, AJAP1, CHN1, BTBD16, MACROH2A2, FAM90A22, IPO7, EXOC8, USP6, ANK1, MYO18B, LRWD1, CAMSAP3, IKBIP, DYNC2I1, ZNF853, BPIFA2, TP53I11, RBMX2, TANGO6, CDH20, USO1, IFT54, CMYA5, ASB7, PRKD2, GCNA, PENK, LTA, ACYP2, SPATS2, CCDC169, SPEG, PRRC1, MIPOL1, SSH1, ICAM3, LMNA, TBX3, MFAP3L, UBA52, DVL3, ADAMTSL2, N4BP2L1, PTGFRN, SGK2, EVC2, CAMK1G, STING1, SGK1, TTC6, EYA3, PCDH17, SCGB1D4, MAP2K1, GOLGB1, HSPH1, DMTN, PHEX, NOSTRIN, TOM1L2, TMEM63A, DENND5A, BRPF1, ACOXL, ACIN1, ZNF516, WNK1, DRC7, ELFN1, OVGP1, PKN1, NUP210, CLOCK, OMG, BRD2, CACNA1H, SPATA31A6, GNB1, ZFYVE26, OVOL2, CDC42BPA, ST7, SH3GLB1, PRX, CCDC177, RAB44, EEF2KMT, PPIG, CFAP184, LYST, SLC22A23, GPR137C, BCORL1, SEL1L3, SLC5A10, TRMO, PHRF1, COBLL1, STON1, MUC5AC, NLRC3, TMC2, SMC2, AADAT, FOXD4, GUCY1A1, VCPIP1, EBAG9, HSPG2, DERL2, DALRD3, ANKRD30B, ATOSA, CHRM1, NDE1, RAI14, NEDD1, SBF2, GANAB, SLC35F1, C7orf57, SHKBP1, ANKRD62, CLEC16A, SPATA31H1, MYO9A, GTSE1, CNST, TULP1, KCNMA1, SPAG9, AMMECR1, TTN, BRWD1, TRIM39, PLCD3, DGLUCY, PRP4K, VCAM1, INTS1, SLC13A2, FLACC1, PZP, COX10, TET1, TCTN2, CHPF, ALDH18A1, SPEN, HLA-DPB1, MED25, HEATR5A, MUC3B, GALNT8, PLIN1, RAB11FIP3, THEMIS, PRRC2B, DCAF12L2, DCLK3, UNC80, GZMM, SEZ6, CALHM2, FSIP2, GRIN2D, CRAT, CBX2, ZBED1, AAK1, ZNF213, TBC1D4, TCOF1, NFATC2, DLG5, RGR, MTMR14, ZNF250, FLT1, KPRP, CDHR1, LCOR, HTR1F, ALKBH2, NMT2, STARD9, ENPP5, UQCRB, IL15RA, STPG1, EPHB4, BRWD3, KCTD3, ANK2, FEM1C, PIK3CB, COIL, RPN1, MAVS, UNC5B, FARP1, MAP1B, DGKK, GCN1, SSC4D, SPINK5, SRSF8, ROS1, PDS5B, CDSN, ZDBF2, SMOC1, LAD1, PLA2G4C, PLEKHH2, UNC79, SDHAF4, SRRM2, NEK10, NIBAN2, TPR, SPDL1, NDN, RPS6KA2, ARHGAP39, GPR158, CHD1L, MAPK8IP1, DISP1, LBX1, JCAD, OR5J2, ANKRA2, GALNT7, VWA8, MYO15A, PRRT1, KIAA0232, PDZD2, LEPROT, DOP1B, PALM, NUP42, ADGRL4, MUC3A, UNCX, LMO7, TCP11, IRGQ, OR13J1, INPP5D, NID2, SEC24A, BLTP1, RGL3, LRG1, PDHX, NACA, F12, GCM1, IQGAP1, ARHGAP9, FLNA, SAV1, VLDLR, TRIM24, IFT172, NKAPD1, LURAP1L, CENPS, IRS2, TCEA3, ADGRG6, H1-2, CTNNBL1, KCNJ13, GLYATL1B, ELL3, USP8, LRRC36, PPRC1, ZBTB17, PHLDB2, EXTL1, TAF1L, PIWIL4, MAF1, SLC2A2, LOC102724428, RGSL1, WWC2, TOX3, AMER3, RABGAP1, PIK3CD, FAM135A, DNAI3, H2AC1, PIK3C2A, ZFAND2B, SPACDR, WNK3, HEATR4, UTP23, MAP3K14, TMOD3, MAP3K9, ARHGAP42, ADGRG4, APOB, RPS6KA4, PLCE1, INHBE, POLB, LACRT, STAC3, GBP7, LAPTM4B, TSLIG3A, TKTL1, UBR4, TNNI3, VPS33B, EIF2AK3, ADAP2, SCAND3, KIAA0825, ANKRD35, FBRSL1, DAG1, TENM4, LLGL1, SYT13, CUX2, SEMA6B, SRSF4, USF2, BRAF, SSH2, FAM217B, VIPR2, LIMK2, HERC2, RBM15, HS2ST1, NCOA1, URB2, MUC2, PATE4, ACSBG2, ZNF560, SETBP1, ANK3, ADAM22, L3MBTL4, PLEKHO1, PRKCI, HEATR5B, CEP78, ZHX1, BIVM-ERCC5, HAUS1, MBNL1, DMBT1, CAMK1D, FNBP4, SNX9, PDE4A, DENND2A, EFR3B, UNKL, ZFP36, COPB1, ABI1, OR2H2, DTX2, UCHL3, UBN1, SLC17A8, DQX1, HBS1L, KIAA0930, DDX53, EXT2, TRIP12, ICAM4, RSBN1L, GEN1, NCOA3, DCP1B, KIAA0319, SPATA31A1, GAREM1, NPIPB6, TRPM4, GHRHR, LILRB3, HERC1, PARPBP, NKRF, DPYD, TACC2, TLK1, MISP, LILRA6, TDRD12, ZNF644, C10orf62, UBR3, DENND2B, ZFHX4, SHE, PAMR1, CASR, CAPN8, ATP8B4, WDR87, TTC12, MYO7A, HIVEP3, H1-4, LHX2, MARCKSL1, NUP93, ZNF281, AJM1, GAK, NSD1, MUC17, RHBDD2, TRIM25, PRKCE, NHSL1, TASOR2, RPL30, MKKS, ZFP1, MYOM2, PPP1R7, SDK2, WDR82, ZBTB48, STARD13, HBM, FBXL5, EFCAB8, HDAC5, PGR, POLRMT, GIT1, PCDHGC5, LCK, MAP3K8, SRSF6, YEATS2, CATSPERB, ZNF362, CNTNAP5, GTF2IRD2B, IKBKE, MAP4K5, TLNRD1, MUC16, PLA2G3, ABCC4, EPB41L4B, PPFIBP2, ECEL1, TTC13, PREX1, TOPBP1, SORBS1, VBP1, MAST2, TRO, TPP1, GSR, FES, DLC1, P4HA2, CPED1, OBSL1, SPG11, NLRP5, OR8I2, KDM5B, ZNF212, TRPV1, MYH7B, PIEZO1, HAP1, PTPRJ, FHOD3, USP14, PDE2A, C21orf58, COMMD4, FRAS1, ASXL2, PTGIR, RAD54L2, RFX5, TNFAIP3, TARS3, RSL1D1, FEN1, LARP1, SFPQ, HIPK1, GUK1, FSAF1, ERCC5, CACNA1E, TBX2, JARID2, SGCE, GPRIN3, RAX, MYH6, ORC1, TRMT61A, TAF1D, CDX4, FAM149A, MYCBP2, ZNF385A, AARS2, VWA3B, A2ML1, HSD11B1L, NOP53, LSM14B, AURKA, UPF3B, AQP9, CDH8, ARL2BP, EFHB, RASGRP1, PDPK1, HPN, EFCAB7, FOXO4, DCAF8, DNAH17, PLTP, NPIPA1, SLC19A1, STXBP5, NEUROG2, NPVF, CCNE1, PHF12, FANCB, BIN3, STRC, CEP250, INPP5F, GYS1, ADAM15, FAH, PLEKHN1, TJP2, MAP4K1, PANX3, MAFB, FAT3, TECPR2, CEP164, TLN1, WFIKKN2, CD72, HCN4, MN1, KATNBL1, FLRT3, EGLN2, ZNF608, DTX4, CSMD2, RANBP2, STOML3, AHCY, IP6K2, SPATA31F3, ARHGAP45, STIMATE-MUSTN1, MAPT, MACO1, DCHS2, ATAD2B, OR4Q2, ERRFI1, MINDY4, ZNF133, LYAR, WBP4, STK39, ZNF469, USH1G, EFNB1, PFDN1, SEM1, GNB4, TSHZ2, OR4S1, XIAP, SMAP1, ZSWIM3, RUBCNL, WDR93, SYNPO2, KIF14, CIZ1, ALX1, PRRC2C, RANBP1, ARPP21, MEI1, ATP6V0E2, ANLN, LTK, LOC400499, GJA5, TSTD2, PXDN, SREBF2, CYP2F1, NT5E, C2CD3, TAFA5, CCDC106, SPOCK3, MUC22, BRCA2, TMEM108, PWWP3B, FGFR1, NHS, IGFLR1, TTLL11, GAA, HDAC9, FAM167A, KLC1, PCDHA11, RAB11FIP1, PNPLA1, FLVCR2, OIP5, NOP58, IL7R, LDLRAD3, TMEM81, DOCK11
